Paper: PMC7814118
Gene lists read by software from the paper's tables and supplementary files (Rummagene). Names were converted to human gene symbols, whatever the organism studied; row order is not kept.

Column: 41598_2020_Article_80918.nxml--Cellular_energetics-related_genes
Caption: identified expression of 5 genes as independent prognostic factors: ACLY (HR: 0.48; 95% CI 0.**2**)  Genes associated with overall survival in Cox Proportional Hazard ModelHazard Ratio1GAD1ANPEPACLYDPYPDMDH2SLC25A5GOT2PKMSLC2A5GSSLDHBPANK1IDH3GSCDSDHA
Genes (9): ABAT ACLY ANPEP CAT CS ERCC2 FASN GAD1 GGCT

Column: 41598_2020_Article_80918.nxml--Unnamed_1
Genes (9): GOT2 GPX1 GSR GSS GSTM1 HK1 HK2 IDH1 IDH2

Column: 41598_2020_Article_80918.nxml--Unnamed_2
Genes (9): IDH3A IDH3B IDH3G LDHA LDHB MDH2 ME1 OGDH PANK1

Column: 41598_2020_Article_80918.nxml--Unnamed_3
Genes (9): PFKL PFKP PKM PKMYT1 SCD SDHA SLC25A5 SLC2A5 TALDO1

Column: 41598_2020_Article_80918.nxml--Target
Genes (14): ACLY ANPEP GAD1 GOT2 GSS IDH3G LDHB MDH2 PANK1 PKM SCD SDHA SLC25A5 SLC2A5
